Paper: PMC8674051
Gene lists read by software from the paper's tables and supplementary files (Rummagene). Names were converted to human gene symbols, whatever the organism studied; row order is not kept.

Column: ECAM2021-7075920.nxml--Gene_name
Caption: in Figure 4. Ranked by DC, the top fifteen core targets are listed in **Table 3**  The top fifteen core targetsAKT1TP53VEGFAIL-6CASP3JUNTNFMYCMAPK1EGFRMAPK8EGFPTGS2ESR1CCND1
Genes (15): AKT1, CASP3, CCND1, EGF, EGFR, ESR1, IL6, JUN, MAPK1, MAPK8, MYC, PTGS2, TNF, TP53, VEGFA
